Paper: PMC13504241
Gene lists read by software from the paper's tables and supplementary files (Rummagene). Names were converted to human gene symbols, whatever the organism studied; row order is not kept.

Column: v1.xml-TABLE_1-Group
Genes (5): C6orf47, CLIC1, PRB3, GPANK1, BAG6
